Paper: PMC3365256
Gene lists read by software from the paper's tables and supplementary files (Rummagene). Names were converted to human gene symbols, whatever the organism studied; row order is not kept.

Column: tp201237a.nxml--QIMR_effective_sample_size_4312
Genes (15): ADGRL2, APBA2, CADM2, CIBAR1, COX10, CSMD3, EGR2, FBN2, MIS18A, MSRB3, NRXN1, PCDH18, PTPRD, SLC39A10, TCERG1L
